Source: Rummagene, which extracts columns of genes from supplementary tables. Genes are given as human symbols even where the study used another organism, and not in the table's order.

Genes (18): CDH2, MSN, CAV1, CTNND1, KIT, LYN, SRC, CDH1, CTNNB1, ERBB2, VEGFA, IGFBP2, PDGFRB, CAV2, PTK2, STAT3, CDH3, MET
Column: 6605381a.nxml--Unnamed_1
Caption: FAK, Kit, or PDGFR-β was associated with in vitro sensitivity to dasatinib (Figure 3, **Table 2**)  Association between in vitro growth inhibition after dasatinib treatment (at a concentration of 1 μmol l−1) and the relative expression of biomarkers implicated in Src signaling pathways in 34 ovarian and 39 breast cancer cell lines (Finn et al, 2007)UPAMSNCAV2CAV1Eph2AANAX1LYNYESMETCDH2CTNNB1SRCSTAT3ABLCDH3PTK2CDH1KITHER2VEGFAIGFBP2PDGFRBCTNND1

Paper: PMC2778533
